Paper: PMC6704702
Gene lists read by software from the paper's tables and supplementary files (Rummagene). Names were converted to human gene symbols, whatever the organism studied; row order is not kept.

Column: 12943_2019_1054_MOESM1_ESM.docx-0-CircNHSL1
Caption: isolated with PARIS™ Kit (Invitrogen, USA) following the manufacturer’s instruction. For RNase R treatment, **1**  Table S1. The sequences of primers for qRT-PCR. (DOCX 17 kb)
Genes (12): CCDC88A GAPDH AMOT NR4A2 ROR2 NHSL1 MEF2D MAN2C1 ELMO2 SIX1 PHLDB3 MAP4K4
